Paper: PMC7424034
Gene lists read by software from the paper's tables and supplementary files (Rummagene). Names were converted to human gene symbols, whatever the organism studied; row order is not kept.

Column: Table_2.DOCX-0-TCGA
Caption: Univariate Cox analysis of intersection differentially expressed gene in the TCGA and GEO databases  Click here for additional data file
Genes (13): MS4A1, MAL, GREM1, LAX1, PTX3, MMP12, CD79A, CX3CR1, CTSG, BDNF, OAS1, WFDC2, ISG15

Column: Table_2.DOCX-0-GEO_GSE68465
Caption: Univariate Cox analysis of intersection differentially expressed gene in the TCGA and GEO databases  Click here for additional data file
Genes (9): WFDC2, S100A2, MAL, CD79A, CCL19, LHB, MS4A1, OAS1, MMP12

Column: Table_4.DOCX-0-TF
Caption: By co-expression analysis, we finally identified 45 TFs associated with the four immune-related genes (**Table S4**)  45 transcription factors associated with the four immune-related genes  Click here for additional data file
Genes (42): NFATC1, POLR3A, MEF2C, STAT5B, NCAPG, TCF21, PML, LIN9, SPIB, E2F7, FOXM1, CBX7, SMC3, CHD7, EZH1, MYC, BACH1, BRCA1, ETS1, CIITA, IRF4, LYL1, TEAD4, PRKDC, KDM5A, FLI1, KAT2B, TEAD1, STAT2, POLR3G, TCF7, STAT4, PAX5, SSRP1, TTF2, STAT5A, FOXA2, FOXP3, CENPA, PRDM1, IKZF1, STAT1
